Paper: PMC8908687
Gene lists read by software from the paper's tables and supplementary files (Rummagene). Names were converted to human gene symbols, whatever the organism studied; row order is not kept.

Column: 12872_2022_Article_2520.nxml--Genotype
Caption: Table **2**  Risk stratification for cause-specific deaths over 10 years derived from the single nucleotide polymorphisms (SNPs) with the highest and lowest hazard ratios (HR) with an association stronger than the predetermined threshold of p < 0.01, unadjusted for baseline risks or multiple testingCTDOCK7LPAUBE3BMMABKCNK5PABPCP2AGGTZC3HC1HLA-C/HLA-B
Genes (6): ZC3HC1, LPA, UBE3B, DOCK7, MMAB, KCNK5
